Paper: PMC10010006
Gene lists read by software from the paper's tables and supplementary files (Rummagene). Names were converted to human gene symbols, whatever the organism studied; row order is not kept.

Column: 13287_2023_3259_MOESM2_ESM.xlsx-hESC-Supplementary_Table_2_List_of_differentially_expressed_genes_during_hESC_differentiation
Caption: enrichment analysis based on differently expressed genes (DEGs) among cell groups were performed (Fig. **2**)  Additional file2. Table S2: List of differentially expressed genes during hESC differentiation
Genes (372): AARS1, AASS, ACBD6, ACP1, ACTA1, ADISSP, ADM, ADRM1, AIF1L, AKIRIN1, ALPL, AMD1, AP1S2, APELA, APRT, ASNS, ASS1, ATF4, ATF5, ATG3, ATP5IF1, AUTS2, AZIN1, B3GNT2, BASP1, BLOC1S2, BOD1, BOLA3, BRI3, BRIX1, BUD31, C19orf25, C1QBP, C1orf21, CAMTA1, CARHSP1, CARS1, CCNB1IP1, CD24, CDC123, CDC16, CEBPB, CEBPG, CEBPZ, CEBPZOS, CECR2, CENPU, CFAP95, CHAC1, CHCHD3, CKB, CKS1B, CLIC4, CLU, CNBP, CNIH4, CNMD, COA4, COTL1, COX20, COX5A, COX7C, COXFA4, CRIPTO, CSNK1E, CTBP2, CTSV, CUZD1, CXADR, CYC1, CYCS, CYP2S1, DCUN1D5, DDIT3, DDIT4, DDX21, DESI2, DIAPH2, DKC1, DMKN, DNAJB6, DNAJC19, DNMT3B, DPPA4, DPYSL3, DYNLL1, EEF1E1, EIF2AK4, EIF2S2, EIF4EBP1, EIF5A, EIF5AL1, ELOC, EMD, EMG1, ENOPH1, ETF1, EXOSC8, FAM174C, FBXO2, FEZ1, FGF2, FGFBP3, FGFR1, FHL2, FKBP3, FOXH1, FOXN3, FRAT2, FXYD5, G0S2, G3BP2, GADD45G, GADD45GIP1, GCSH, GET3, GGCT, GJA1, GPATCH4, GPM6B, GPR160, GPR176, GPT2, GRID2, GRTP1, GTF3C6, GULP1, H1-0, HAGHL, HAX1, HCFC1R1, HELLS, HIKESHI, HNRNPAB, HSP90AA1, HSPA9, HSPE1, ID1, IDO1, IFITM2, IFITM3, IFRD1, IGF2BP3, INHBE, IRX2, ISOC2, ITGAE, JADE1, JARID2, JPH4, JPT1, JTB, KCMF1, KIF1A, L1TD1, LAGE3, LARP1, LARS1, LIN28A, LITAF, LRRN1, LSM10, LSM4, LYAR, LYPLA1, MAD2L2, MAP1B, MAP2K2, MCRIP2, METTL5, MFGE8, MGST1, MIIP, MKKS, MORF4L1, MRPL12, MRPL20, MRPL41, MRPL42, MRPL57, MRPS34, MRS2, MYO10, NAA50, NDUFAB1, NDUFAF4, NDUFAF7, NDUFAF8, NDUFB2, NDUFS6, NFE2L1, NIFK, NLGN4X, NME1, NME3, NME4, NMRK2, NOP16, NOP56, NOPCHAP1, NQO2, NUCKS1, OAZ2, PARP1, PAWR, PCK2, PDPN, PEBP1, PFDN4, PGP, PHC1, PHGDH, PHLDA1, PIM2, PLA2G2A, PLAAT3, PLEKHJ1, PLP1, PLPP1, PLS3, PMAIP1, PMF1, PMVK, PODXL, POLR2F, POLR2I, POLR3G, POLR3K, POP7, POU5F1, POU5F1B, PPIL1, PPM1B, PPP1CC, PPP1R14B, PPP2R2B, PRDX4, PRELID1, PRPS1, PSAT1, PSIP1, PSMB8, PSMC5, PSMG1, PSMG3, PSMG4, PSPH, PTMA, PTP4A1, PTP4A2, PYCARD, PYCR1, RAB10, RAB5A, RABGAP1L, RAC3, RALA, RANBP1, RARRES2, RASGRP2, RASL11B, RBM17, RBM39, RBM8A, RBPJ, RBPMS, RBPMS2, RCHY1, REXO2, RFC4, RHEB, RMND5B, RND2, RNF187, RNF7, RNPS1, RPF2, RPL22L1, RPL39L, RRAS2, RSL1D1, SALL2, SAP18, SCGB3A2, SEMA6A, SEPHS1, SESN2, SET, SFRP1, SHISA5, SINHCAF, SLC16A1, SLC1A5, SLC25A4, SLC38A1, SLC3A2, SLC7A11, SLC7A3, SLC7A5, SLIRP, SNRPA1, SNRPB, SNRPN, SOCS1, SOX2, SPATS2L, SPSB2, SRM, SRP19, SRSF1, SRSF3, SRSF7, SSBP1, SSU72, STC2, SUMO1, SURF2, TAF9, TALDO1, TARS1, TCEA1, TDRP, TEAD4, TENT5B, TERF1, TFE3, TGIF1, THOC6, THY1, TIMCC, TIMM13, TIMM44, TIMM8B, TIMM9, TMEM64, TMSB4X, TMX1, TNFRSF12A, TOMM40, TPM1, TPM3, TRA2B, TRIB3, TRIM71, TSEN15, TSTD1, TTYH1, TXLNG, UBE2D2, UBE2G1, UBE2M, UCHL1, UGP2, UPF3B, UPP1, UQCC2, UQCRH, USO1, USP44, USP9X, UTF1, VASH2, VRTN, WARS1, WDR74, XPOT, YARS1, ZFAND5, ZFAND6, ZFP36L2, ZFP42, ZSCAN10

Column: 13287_2023_3259_MOESM2_ESM.xlsx-Day_2-Supplementary_Table_2_List_of_differentially_expressed_genes_during_hESC_differentiation
Genes (184): ACOT7, ADD2, ADSL, AHCY, ALDH3A2, AP2M1, AP2S1, APOE, APRT, ATF4, ATIC, ATP1B3, ATP5F1B, ATP5MC1, ATP5PD, BASP1, BCL2L12, BNIP3, BOD1, BOP1, C1QBP, C9orf85, CCDC85B, CCT2, CCT4, CCT5, CD320, CD9, CDC20, CDCA7, CDCA7L, CDK7, CDKN3, CDT1, CHAF1A, CHCHD3, CLTA, CNTNAP2, COPRS, CORO2A, CRABP1, CYCS, DDT, DDX21, DEK, DFFA, DPPA4, DSEL, EBPL, EIF3A, EIF4A2, EIF5A, ENHO, FDFT1, FGF4, FKBP1B, FXYD5, GAL, GCSH, GDF3, GGCT, GLRX3, GLRX5, GPR160, HMGA1, HMGB3, HSP90AB1, HSPA8, HSPD1, HSPE1, IDH1, IFITM1, IMP3, IMPA2, IMPDH2, INTS13, KAT7, KHDRBS1, L1TD1, LDB2, LEFTY1, LEFTY2, LRAT, LSR, MDH2, MDN1, MGST1, MIXL1, MND1, MRPL3, MRPL37, MRPS16, NANOG, NANS, NASP, NFE2L3, NFU1, NME1, NMRK2, NOB1, NODAL, NOL7, NPM1, NPM3, NQO1, NQO2, NTS, NUCLEOLIN, NUDT21, OCIAD2, PABPC4, PAICS, PCLAF, PDCD2, PDK1, PEBP1, PFN1, PGAM1, PGD, PGM1, PIR, PLA2G2A, PLAAT3, PLBD1, PMAIP1, POLR1D, POU5F1, POU5F1B, PPIA, PPP1CA, PPP1CC, PRDX1, PRELID1, PSIP1, PSMA7, PSMB4, PSMG4, PTGES3, PTPRZ1, RAB13, RABGGTB, RAC1, RAN, RBMX, RPL12, RPL22L1, RPL39L, RPS2, RPS26, S100A10, SCD, SCG3, SEMA6A, SERBP1, SFRP2, SKA3, SLC25A5, SLC39A8, SLIRP, SMARCA5, SMS, SNX5, SP5, SRD5A3, STOML2, TALDO1, TBXT, TCF4, TKT, TOMM40, TOMM7, TUBA1C, TUBB2A, TUBB2B, TXN, TXNL1, UBE2S, UCHL1, UGP2, XRN2, YBX1, YBX3, YWHAH, ZNF581

Column: 13287_2023_3259_MOESM2_ESM.xlsx-Day_3-Supplementary_Table_2_List_of_differentially_expressed_genes_during_hESC_differentiation
Genes (188): ACAT2, ADAM19, ANGPT2, APOBEC3G, APOC1, APOE, ARL4D, ATP5ME, ATP5PD, B4GALT4, BCL7C, BEX1, BEX3, BST2, CALB1, CALM1, CALM3, CAMKK2, CAMKMT, CAVIN3, CBR1, CCDC81, CCKBR, CCL2, CD177, CD48, CDA, CDH2, CER1, CFAP410, CFLAR, CMAS, CNKSR3, CNTNAP2, COL13A1, COL5A2, COL6A1, COL6A2, COMMD7, COX17, CRABP1, CRIPTO, CRTAP, CYP26A1, DACT2, DBI, DHCR24, DKK4, DUSP4, DYNLL1, EI24, EIF3K, ENC1, EOMES, FAAP20, FADS1, FAM177A1, FAM24B, FERMT2, FEZ1, FGF17, FOXH1, FREM1, FSCN1, GAL, GALM, GATA6, GLRX, GNAI2, GPC4, GSC, GSTO1, GTF2I, H2AZ1, HAS2, HEBP2, HHEX, HMGB1, HMGB3, HMGCS1, HMGN2, HNRNPM, HSPB1, IDH1, IDI1, IER3, IFITM1, IVNS1ABP, JAKMIP1, KCNG1, KHDRBS1, KLF8, LAPTM4B, LEFTY1, LEFTY2, LGALS1, LHX1, LRP10, LZTS1, MACROH2A2, MAP2K1, MARCKSL1, MFAP4, MGST2, MIB2, MID1IP1, MIXL1, MRPL22, MSMO1, MSN, NDUFB1, NFKBIA, NHERF1, NODAL, NR6A1, NRP2, OTX2, P3H2, PDGFRA, PIK3R5, PLSCR1, PLSCR2, PLXNA2, POLB, PPIA, PPM1N, PRKDC, PRKX, PYM1, RAB3B, RBM3, RFPL2, RHOBTB3, ROR2, RPL10, RPL3, RPL41, RPS18, RPS2, RPS27, RPS29, RPS3, RPS6KA6, RRBP1, S1PR3, SELENOW, SERHL2, SERPINB9, SERPINE2, SFPQ, SFRP1, SHISA2, SHISAL2B, SLC16A5, SLC25A13, SLC25A5, SLC25A6, SLC39A8, SMARCD3, SNF8, SOX17, SQLE, SREK1IP1, SRSF2, SRSF3, STUB1, TBCA, TCEAL9, TEAD2, TGFB1, TGIF1, TLE3, TMSB10, TOMM7, TRDN, TRMT44, TUBA1A, TUBA1C, UBE2C, UBE2S, UBL3, UNC50, UROD, USP22, VAMP8, YWHAH, ZC3HAV1, ZIC2

Column: 13287_2023_3259_MOESM2_ESM.xlsx-Day_9-Supplementary_Table_2_List_of_differentially_expressed_genes_during_hESC_differentiation
Genes (471): ABLIM1, ACADVL, ACTG1, ADAMTS1, AGRN, AJUBA, AKAP12, AKAP9, ALDOA, ALKBH5, ANAPC13, ANKRD1, ANXA1, ANXA2, ANXA3, AP1S1, APLN, APP, ARF1, ARF4, ARID3A, ARL2BP, ARL4A, ARL4C, ARL6IP5, ARLN, ARMCX3, ARRDC4, ASAH1, ATP1B1, ATP5MJ, ATP6AP2, ATP6V0E2, ATP6V1F, AXL, B4GALT1, BCAM, BCL2L1, BMF, BNIP3L, BTG1, BTG2, BTG3, C12orf75, C15orf61, C1orf54, CADM1, CALCA, CALM2, CALR, CALU, CAPN2, CCDC167, CCDC34, CCN1, CCN2, CCND1, CD164, CD44, CD59, CD74, CD99, CDC42EP3, CDC50A, CDKN1A, CDV3, CIRBP, CIRSR, CLDN10, CLDN11, CLDN3, CLDN4, CLDN6, CMTM7, CNN3, COL18A1, COL2A1, COL4A2, COMMD3, COMT, COPB1, COPS2, COPZ1, COTL1, COXFA4L2, CPE, CPNE1, CRABP2, CREG1, CRELD1, CSDE1, CST3, CTNNA1, CTSB, CUTA, CXXC4, CYB5A, DAD1, DAP, DAZAP2, DCTN3, DDAH1, DDB2, DDIT4, DHRS3, DLGAP4, DLK1, DNAJB9, DPCD, DPM3, DRAM2, DSP, DSTN, DYNLT1, ECHDC2, EFEMP1, EFNA1, EFNB1, EIF1B, EIF2AK1, EIF4H, ELF3, EMX2, ENO1, ENO2, ENO3, EPCAM, EPM2AIP1, EPS8L2, ERRFI1, ESPN, ETV5, EXD3, F3, FAM162A, FAM229B, FBLN1, FGF20, FKBP10, FKBP7, FN1, FOXA2, FOXC1, FOXJ1, FOXP1, FREM2, FRMD4A, FSTL1, FXYD6, FZD2, GABARAP, GABARAPL2, GAMT, GATA3, GBE1, GDF15, GLTP, GLUL, GPC3, GPI, GPX3, GSN, GSTA4, GSTM3, GYG1, GYPC, H1-0, H1-10, H3-3A, HERPUD1, HES1, HES4, HEY1, HMGA2, HMGN3, HNRNPH2, HOXA1, HOXA3, HOXB1, HOXB2, HOXB3, HOXB4, HOXB5, HPGD, HSD17B11, HSP90B1, HSPA5, IAH1, ID2, ID4, IDH2, IDS, IFI27L2, IGDCC3, IGF2, IGF2BP2, IGFBP2, IGFBP3, IGFBP5, IGFBP6, IMMP1L, ING4, INSIG2, IP6K2, IRF2BP2, ISL1, ISYNA1, ITIH5, ITM2B, ITM2C, KIAA1217, KLF10, KLF3, KLF5, KLHL14, KLHL5, KMT5C, KRT18, KRT19, KRT8, LAPTM4A, LDHA, LDHB, LEMD1, LMAN1, LRPAP1, LSAMP, LUC7L2, LUC7L3, LY6E, LYPD1, MAGED1, MAGED2, MAL2, MAN1A2, MANF, MAP2, MDK, MEAF6, MEIS1, MEIS2, MEST, METRN, METTL9, MFAP2, MIF, MLLT11, MMP11, MORF4L2, MRPS6, MXI1, MYL9, N4BP2L2, NAA38, NARF, NECTIN2, NEDD9, NET1, NFE2L2, NICOL1, NINJ1, NIPSNAP1, NNAT, NOS1, NOVA1, NPY, NR2F2, NREP, NTPCR, OSTC, P3H4, P4HA1, P4HB, PAPSS1, PAX1, PAX9, PBX1, PCBP1, PCBP2, PCBP4, PCSK1N, PCSK2, PDCD4, PDGFC, PDHX, PDIA4, PDLIM1, PDLIM7, PERP, PET100, PEX2, PFDN5, PFN2, PGF, PGK1, PHIP, PHLDA3, PHPT1, PIAS1, PKM, PKP2, PLD3, PLK2, PLOD1, PLOD2, PLXNB2, PNISR, PNRC1, PNRC2, PPA1, PPDPF, PPIB, PPIC, PPP1R17, PRAF2, PRDX2, PRSS22, PRSS23, PRSS8, PRTG, PRXL2A, PTBP1, PTOV1, PTPRF, PTTG1IP, QPRT, QSOX1, RAB11A, RAB11FIP1, RAB1A, RAB25, RAB40B, RAB4A, RAI14, RARB, RBM38, RBP1, RBX1, RCN1, RCN2, REC8, RHOC, RHOU, RIPPLY3, RNF181, RPL31, RPL34, RPL39, RPL6, RPS11, RPS27L, RSU1, RTL8C, S100A11, S100A13, S100A4, S100A6, SALL1, SAT1, SBF2, SCCPDH, SCD5, SCG5, SCMH1, SCOC, SCP2, SEC14L1, SEC31A, SEC61G, SELENOK, SERPINF1, SERPING1, SERPINI1, SH3YL1, SINHCAF, SKAP2, SLC16A3, SLC2A1, SLC2A3, SNAPC3, SNX2, SOX11, SOX2, SOX4, SPATS2L, SPINT1, SPINT2, SPOCK1, SPP1, SPRY1, SPRY2, SRP14, SSBP2, SSR2, ST13, STAP2, STARD10, STT3B, SVBP, SVIP, TAGLN, TCAF1, TCIM, TERF2IP, TFRC, TIMP3, TLCD4, TLE2, TLE5, TMED1, TMED10, TMED3, TMED4, TMED9, TMEM106C, TMEM123, TMEM176A, TMEM176B, TMEM256, TMEM263, TMEM59, TMEM9, TMSB4X, TNNI3, TPBG, TPD52L1, TPI1, TPM1, TPPP3, TPT1, TSC22D1, TSC22D3, TSEN34, TSHZ2, TSPAN13, TSPAN2, TSPAN3, TSPAN6, TTC3, TUSC3, TXNIP, TYMS, UBC, UBE2E1, UBE2E2, UBE2E3, UBE2H, UFC1, UXT, VAPA, VCAN, VEGFA, VEZF1, VGLL4, WDR54, WDR83OS, WDR86, WFDC2, WFIKKN1, WSB1, XBP1, YPEL5, ZFP36L1, ZKSCAN1, ZMAT3, ZNF226, ZNF385A, ZNF428, ZNF503, ZNF703, ZNF765
